Gene lists read by software from the paper's tables and supplementary files (Rummagene). Names were converted to human gene symbols, whatever the organism studied; row order is not kept.

Genes (250): ABCC3 ABCE1 ACACA ACTR3 ADRM1 AHSA1 AK1 ALB ALDH18A1 ANKRD13A ANKRD13D AP3D1 APEX1 APPL1 ATP2A3 ATP6V1A ATP6V1H ATXN10 ATXN2L BAG6 BIRC2 BIRC6 BLVRA BUB3 CACYBP CAD CALCOCO2 CARM1 CCAR2 CCT4 CCT5 CCT6A CCT7 CDC34 CDC42 CDC5L CLINT1 CLUH CPNE3 CPT1A CREB3L4 CSNK2B CSTF1 CTNND1 CTPS2 CUEDC1 DAZAP1 DCD DCTN4 DDI2 DDR1 DDX17 DDX23 DDX5 DIAPH1 DKC1 DNMT1 EBNA1BP2 EEF1D EFTUD2 EHMT1 EIF2S2 EIF3A EIF3G EIF4G2 EPPK1 EPS15L1 FAF2 FARSB FBL FLOT1 FSCN1 GCC2 GET4 GFPT1 GGCT GIT1 GMPS GOLGB1 GTF3C5 HECTD1 HECTD3 HNRNPM HRNR ITCH ITPR3 KHSRP KIF1A KLC2 KRI1 KRT18 KRT19 KRT7 KRT8 LIG3 LIMA1 LPP LRRC59 MAGED1 MAGED2 MARCKS MARCKSL1 MARK2 MAT2A MCM2 MCM4 MCM5 MCM6 MCM7 MLF2 MTHFD1 MVK NOP2 NPLOC4 NRDC NUFIP2 NUP155 NUP205 NUP62 OCLN OTUD5 PABPC4 PADI2 PAPSS1 PARP1 PCNA PDHA1 PFN1 PGAM5 PIGU PJA2 POLR2H PPM1G PPP2R1A PRKDC PRPF8 PRRC2B PSMA2 PSMC1 PSMC4 PSMC5 PSMD1 PSMD4 PTGES3 PTMA PUM1 PYGB RAB5A RABEP1 RABEP2 RABGEF1 RAD18 RAD23A RAD23B RANBP2 RBCK1 RIOK3 RNF213 RNF25 RNF31 RNF40 RPL24 RPRD2 RPS11 RPS20 RPS21 RPS27A RUVBL1 S100A7 SBDS SEC23A SEC24B SEC24C SEC31A SEPTIN11 SEPTIN9 SERPINH1 SETDB1 SF3B1 SF3B2 SHARPIN SLC12A2 SLC25A1 SMARCC1 SMCHD1 SNRPD1 SPAG9 SRM SRRT SRSF3 STARD10 STMN1 SUCLA2 SUMO1 SUMO2 TALDO1 TAX1BP1 TBC1D15 TCAF1 TCEAL4 TGM3 TLE3 TMPO TOM1L1 TRAF2 TRAFD1 TRIM25 TRIM28 TRIP12 TTN TXNL1 TYMP UBA6 UBAP2L UBE2A UBE2D3 UBE2E1 UBE2E2 UBE2E3 UBE2G1 UBE2G2 UBE2K UBE2L3 UBE2R2 UBE2S UBE2T UBE3A UBL4A UBR4 UBR5 UBXN1 UGDH USP13 USP14 USP15 USP24 USP5 USP7 USP9X VAPB VPS13C WRNIP1 XRCC6 XRN2 YLPM1 YTHDF2 ZC3H11A ZC3H14 ZC3HAV1 ZFR
Column: NIHMS68461-supplement-Supplementary_Table_3.xlsx-LFQ_pINT_DiGly_Analysis-Unnamed_3
Caption: identify and quantify changes in the ubiquitylome (Supplementary Fig. 7m and Supplementary Table 2, **3**)

Genes (530): AARS1 ABCD3 ACBD3 ACLY ACOT7 ACSL1 ACSL3 ACSS2 ACTN4 ACVR1B ADAR ADNP ADSS2 AHNAK ALDH9A1 ALDOC ANK3 ANKRD13D ANXA7 AP1G2 AP1M2 AP2A1 AP3B1 APEX1 APPL1 ARCN1 ARF4 ARF6 ARHGDIA ARIH1 ARPC2 ARRB1 ASCC3 ASNS ATIC ATP1B1 ATP6V0A2 ATP6V1A ATP6V1B2 ATXN10 BAG6 BASP1 BCAM BCAP31 BCAS1 BIRC2 BIRC6 BRAP BRAT1 BUB3 BUD31 CACFD1 CALCOCO2 CALM1 CAP1 CAPZA2 CBX1 CBX5 CCAR1 CCAR2 CCT3 CCT8 CD99 CDC34 CDC37 CDC42 CDC73 CDH1 CDH3 CDK1 CDK12 CENPL CFL1 CKAP5 CLIC4 CLTC CLUH CNOT12 COMT COPA COPB2 COPG1 COPS3 CORO1B CPNE3 CPSF3 CPT1A CRAT CREB3L4 CSDE1 CSE1L CSNK1A1 CSNK2A3 CSTF1 CTNNA1 CTNNB1 CTNND1 CTPS2 CUEDC1 CYFIP1 CYP51A1 DAG1 DAXX DBI DCTN4 DCUN1D1 DDB1 DDRGK1 DDX6 DHCR7 DHRSX DHX9 DIAPH1 DIP2B DIS3 DLAT DNAJA1 DNAJB1 DNAJB2 DOP1B DSG2 DSP DYNC1I2 EFHD1 EGFR EHMT1 EIF2AK2 EIF3A EIF3G EIF4A3 EIF4G2 ELAPOR1 ELAVL1 ELOC ELP3 EMB ENO1 EPCAM EPRS1 EPS15 EPS15L1 ERGIC1 ESYT1 ETF1 EZR F11R FADS2 FAF1 FAF2 FAM120A FASN FLNB GAPDH GCN1 GDI2 GET3 GET4 GFPT1 GINM1 GLUL GNB1 GOLGA2 GOLGA3 GOLGB1 GPNMB GPRC5C GPS1 GSN GSS GTF2B HADHA HAT1 HAX1 HDAC6 HDLBP HECTD3 HERC2 HERC4 HIF1A HIP1R HK1 HM13 HMGCS1 HMGCS2 HNRNPC HNRNPH2 HNRNPUL1 HSP90AA1 HSP90AB1 HSPA1A HSPA6 HSPA8 HSPB1 HSPH1 HUWE1 IARS1 IARS2 IDH1 IFNGR1 IMPDH1 INTS10 IQGAP1 ITCH ITGB1 ITPA ITPR3 KARS1 KDELR2 KDM3B KDM5B KEAP1 KHNYN KHSRP KIF20A KIF2C KIF4A KIF5B KLC2 KLRG2 KPNA2 KTN1 LAMTOR1 LAPTM4A LAPTM4B LARP4 LASP1 LGALS8 LIG3 LIMA1 LMNA LMNB1 LMNB2 LPCAT1 LRBA LRRFIP1 LSR MACF1 MAD2L1 MAP4 MARCKS MARK2 MCCC1 MIA2 MIB1 MIS18A MPZL1 MREG MVD MYCBP2 MYO1B MYO5B MYO6 NAE1 NAMPT NANS NAP1L4 NAPA NARS1 NCKAP1 NDFIP1 NEDD4L NEDD8 NME3 NOTCH1 NPLOC4 NQO1 NSFL1C NT5DC1 NUCLEOLIN NUMA1 NUP188 NUP214 NUP62 NUP88 NUP93 NUP98 OGA OGT OLA1 PAFAH1B1 PAPSS1 PCM1 PCNA PDCD6 PDLIM5 PDXDC1 PEG10 PFKL PGD PGK1 PGM1 PGRMC1 PHGDH PKM PKP2 PKP4 PLCXD1 PLD3 PLXNB2 PLXND1 PMVK PNPLA2 PODXL POLA2 POLI POLR2B PPA1 PPDPF PPIA PPL PPM1G PPP2R1A PRDX6 PREX1 PRKRA PRMT1 PRXL2B PSMA2 PSMA4 PSMA5 PSMA6 PSMB1 PSMB3 PSMB6 PSMB7 PSMC1 PSMD2 PSMD3 PSMD5 PSMD7 PSMG2 PSPC1 PTPN23 PTPRF PTPRK PTPRS PUF60 PUM1 RAB13 RAB14 RAB1A RAB1B RAB27B RAB6A RAB7A RABAC1 RABEP2 RABGAP1 RABGEF1 RACGAP1 RACK1 RAD18 RAD21 RAD23A RAD23B RAD50 RAE1 RAN RCC2 RDH11 RELA RNF149 RNF213 RNF223 RNF40 RNH1 RPA1 RPL12 RPL15 RPL18 RPL19 RPL22 RPL24 RPL4 RPL9 RPN1 RPS10 RPS15A RPS19 RPS2 RPS27A RPS3 RRM1 RTF2 RTL8A RUVBL2 S100A11 SACK1H SAE1 SBDS SCAMP1 SCAMP3 SCAMP4 SCD SCP2 SDC1 SDC4 SEC13 SEC24C SEC31A SEH1L SEPTIN11 SEPTIN7 SERPINB6 SERPINH1 SF3A1 SF3B2 SF3B6 SFN SFT2D3 SIN3A SKP1 SLC12A2 SLC12A7 SLC1A5 SLC25A5 SLC3A2 SLC43A1 SLC4A2 SLFN5 SMARCC2 SMC4 SMCHD1 SMG8 SMIM22 SMN1 SNRPD1 SNX27 SNX8 SORD SPAG9 SPINT2 SPRTN SPTAN1 SPTBN1 SQSTM1 SRRM2 SSB SSRP1 STAT1 STIP1 STMN1 STMN3 STX16 SUB1 SUCLA2 SYAP1 TAX1BP1 TBC1D15 TDP2 TES THOC3 THTPA TJP1 TKT TMEM106C TMEM165 TMEM192 TMEM248 TMEM33 TMEM45B TMEM51 TNPO1 TOLLIP TOM1L1 TOM1L2 TPD52L2 TPI1 TPM3 TPT1 TRAF2 TRIM25 TRIM32 TRPC4AP TSN TUBA1B TUBB TUBB3 TUBB4B TXLNA TXNDC17 TXNIP UBA1 UBA6 UBAP1 UBAP2L UBC UBE2C UBE2D3 UBE2E2 UBE2E3 UBE2H UBE2O UBE2S UBE2T UBE2Z UBL4A UBQLN1 UBQLN2 UBQLN4 UBR2 UBR4 UFD1 UGDH UPF1 USO1 USP14 USP24 USP5 USP9X VAV2 VCL VCP VPS13C VPS26A WIPI2 WWP1 XPC XRCC5 YBX1 YES1 YWHAQ YWHAZ ZC3H11A ZC3HAV1 ZFR ZFYVE19 ZMPSTE24 ZNRD2 ZYX
Column: NIHMS68461-supplement-Supplementary_Table_3.xlsx-LFQ_pINT_DiGly_Analysis-Unnamed_5
Caption: identify and quantify changes in the ubiquitylome (Supplementary Fig. 7m and Supplementary Table 2, **3**)

Genes (1408): A2M A2ML1 AARS1 ABCC3 ABCD3 ABCE1 ABCF2 ABHD5 ACAA2 ACACA ACAD9 ACADM ACADVL ACAT2 ACBD3 ACBD5 ACLY ACO2 ACOT7 ACOX2 ACP3 ACP7 ACSBG1 ACSL1 ACSL3 ACSS2 ACTL6A ACTN1 ACTN4 ACTR2 ACTR3 ADAR ADNP ADRM1 ADSS2 AGO1 AGO2 AGO3 AGPAT3 AHCY AHNAK AHSA1 AIFM1 AIMP1 AK1 AKAP8 AKR1A1 ALB ALDH18A1 ALDH1A3 ALDH2 ALDH3A2 ALDH7A1 ALDH9A1 ALDOA ALDOC ALOX12B ALOX15B ALYREF AMBRA1 AMFR ANK3 ANKFY1 ANKRD13A ANKRD13D ANXA1 ANXA3 ANXA4 ANXA5 ANXA7 AP1G2 AP1M2 AP2A1 AP2B1 AP2M1 AP2S1 AP3D1 APEH APEX1 APMAP APOBEC3B APOD APOE APOH APPL1 APRT ARCN1 ARF4 ARF5 ARG1 ARHGAP1 ARHGDIA ARHGEF2 ARID1A ARID1B ARID2 ARIH1 ARPC1B ARPC2 ARPC4 ARRB1 ASCC3 ASNS ASPH ASPRV1 ASPSCR1 ATIC ATL3 ATP12A ATP1B1 ATP2A2 ATP2A3 ATP5F1A ATP5F1B ATP5MG ATP5PB ATP5PD ATP6V0A1 ATP6V0D1 ATP6V1A ATP6V1B2 ATP6V1E1 ATP6V1H ATXN10 ATXN2 ATXN2L ATXN3 AUP1 AZGP1 BAG4 BAG6 BASP1 BCAM BCAP31 BCL7C BIRC2 BIRC6 BLMH BLVRA BRAP BRAT1 BSG BUB3 C1QBP C1QC C1orf35 C3 CA2 CACNA1I CACYBP CAD CALCOCO2 CALM1 CALML3 CALML5 CALR CALU CAMK2D CAND1 CANX CAP1 CAPG CAPN1 CAPN2 CAPNS1 CAPRIN1 CAPZA1 CAPZA2 CAPZB CARD18 CARM1 CASP14 CAT CBX3 CCAR1 CCAR2 CCT2 CCT3 CCT4 CCT5 CCT6A CCT7 CCT8 CDC34 CDC37 CDC42 CDC42BPG CDC50A CDC5L CDH1 CDK12 CDKN2AIP CDSN CEP250 CFL1 CHCHD3 CHD1L CHD3 CHLSN CHTOP CISD3 CKAP4 CKAP5 CKMT1A CLCC1 CLIC1 CLIC3 CLIC4 CLINT1 CLPTM1 CLTB CLTC CLUH CMPK1 CNDP2 CNOT12 COL1A1 COMT COPA COPB1 COPB2 COPE COPG1 COPS3 CORO1B CORO1C COX4I1 COXFA4L3 CPA4 CPD CPNE1 CPNE3 CPSF3 CPSF6 CPT1A CRABP2 CRAT CREB3L4 CREG1 CRYAB CS CSDE1 CSE1L CSNK1A1 CSNK2A1 CSNK2B CSRP1 CST6 CSTA CSTB CSTF1 CTNNA1 CTNNB1 CTNND1 CTNND2 CTPS2 CTSB CTSC CTSD CTSV CUEDC1 CUL3 CUL4A CYB5A CYB5R3 CYC1 CYCS CYFIP1 CYP51A1 DAP3 DARS1 DAZAP1 DBNL DCAF8 DCD DCTN1 DCTN2 DCTN4 DCXR DDB1 DDI2 DDX1 DDX17 DDX21 DDX23 DDX24 DDX27 DDX39A DDX3X DDX41 DDX5 DDX52 DDX6 DECR1 DGAT2L6 DHCR24 DHCR7 DHRS1 DHRS9 DHX15 DHX36 DHX9 DIABLO DIAPH1 DIP2B DIS3 DKC1 DLAT DLD DLST DNAJA1 DNAJB1 DNAJB11 DNAJB2 DNAJC10 DNASE1L2 DNMT1 DOP1B DPF2 DRG1 DSC1 DSC2 DSC3 DSG1 DSG3 DSP DSTN DYNC1H1 DYNC1I2 EBNA1BP2 ECH1 ECHDC1 ECHS1 EEA1 EEF1D EEF1G EEF2 EFTUD2 EHMT1 EHMT2 EIF2A EIF2AK2 EIF2S1 EIF2S2 EIF3A EIF3B EIF3C EIF3F EIF3G EIF3I EIF3L EIF4A3 EIF4G1 EIF4G2 EIF6 ELAPOR1 ELAVL1 ELOC ELP3 EMD EML4 ENDOU ENO1 EPB41L5 EPN3 EPPK1 EPRS1 EPS15 EPS15L1 EPS8L1 ERBB2 ERBIN ERGIC1 ERO1A ERP29 ERP44 ESRP1 ESYT1 ETF1 ETFDH ETHE1 EVPL EWSR1 EZR FABP5 FABP7 FADS2 FAF1 FAF2 FAM120A FAM168A FAR2 FARP1 FARSA FARSB FASN FAU FBL FBP1 FBXO7 FDFT1 FDPS FGA FGB FGG FKBP4 FLG FLG2 FLII FLNA FLNB FLOT1 FN3K FN3KRP FNBP1L FSCN1 FTH1 FUBP1 FUBP3 FUS FYCO1 G3BP1 G3BP2 G6PD GAA GANAB GAPDH GART GATAD2A GBA1 GCC2 GCN1 GDI2 GDPD3 GET3 GET4 GFM1 GFPT1 GGCT GIT1 GLG1 GLUL GM2A GMPPA GMPS GNAS GNB1 GNB2 GNL3 GOLGA2 GOLGA3 GOLGB1 GOT1 GOT2 GPI GPNMB GPRC5C GPS1 GPT GRN GSDMA GSN GSS GSTO1 GSTP1 GTF2I GTF3C5 H1-0 H1-10 H1-2 H1-5 H4C1 HACD3 HACL1 HADH HADHA HADHB HAO2 HAX1 HDAC6 HDLBP HECTD1 HECTD3 HEPHL1 HERC2 HERC4 HERPUD1 HGS HIBCH HIF1A HIP1 HIP1R HK1 HK2 HLA-C HLTF HM13 HMGA1 HMGCR HMGCS1 HMGCS2 HMGN1 HMOX1 HNRNPA0 HNRNPA1 HNRNPA2B1 HNRNPA3 HNRNPAB HNRNPC HNRNPD HNRNPDL HNRNPF HNRNPH1 HNRNPH2 HNRNPH3 HNRNPK HNRNPL HNRNPLL HNRNPM HNRNPR HNRNPU HNRNPUL1 HNRNPUL2 HP HP1BP3 HPRT1 HPS6 HRNR HSD17B10 HSD17B12 HSD17B4 HSDL1 HSP90AA1 HSP90AB1 HSP90B1 HSPA1A HSPA4 HSPA5 HSPA6 HSPA8 HSPA9 HSPB1 HSPD1 HSPE1 HSPH1 HTATSF1 HTRA2 HUWE1 HYOU1 IARS1 IARS2 IDE IDH1 IDH2 IL36G IL36RN ILF2 ILF3 IMMT IMPA2 IMPDH2 INPPL1 IPO7 IQGAP1 ISOC1 IST1 ITCH ITPR3 ITSN1 IVL JUP KARS1 KDM3B KDM5B KEAP1 KHDRBS1 KHSRP KIAA1217 KIF11 KIF1A KIF2C KIF4A KIF5B KLC1 KLC2 KLK10 KLK13 KLK6 KPLCE KPNA1 KPNA2 KPNB1 KPRP KRI1 KRT1 KRT10 KRT13 KRT14 KRT15 KRT16 KRT17 KRT18 KRT19 KRT2 KRT23 KRT28 KRT3 KRT31 KRT33A KRT34 KRT35 KRT36 KRT4 KRT5 KRT6A KRT6B KRT7 KRT75 KRT77 KRT78 KRT79 KRT8 KRT80 KRT82 KRT85 KRT9 KRTDAP KTN1 LAMP1 LAP3 LARP4 LARP7 LAS1L LASP1 LBR LCN2 LDHA LGALS3 LGALS3BP LGALS7 LIG3 LIMA1 LMAN1 LMAN2 LMNA LMNB1 LMNB2 LPP LRBA LRPPRC LRRC47 LRRC59 LRRFIP1 LSR LTA4H LYZ MACF1 MAGED1 MAGED2 MAOA MAP3K1 MAP3K6 MAP4 MAP7 MARCKS MARCKSL1 MARK2 MAT2A MATR3 MBOAT7 MCCC1 MCCC2 MCL1 MCM2 MCM3 MCM4 MCM5 MCM6 MCM7 MDH1 MDH2 MDK ME1 MED24 MGST1 MIA2 MISP MLF2 MOV10 MPDU1 MRPL1 MRPL11 MRPL12 MRPL13 MRPL15 MRPL16 MRPL19 MRPL21 MRPL24 MRPL28 MRPL30 MRPL38 MRPL4 MRPL41 MRPL43 MRPL44 MRPL45 MRPL49 MRPL50 MRPL58 MRPL9 MRPS14 MRPS16 MRPS18A MRPS18B MRPS22 MRPS23 MRPS25 MRPS31 MRPS35 MRPS5 MRPS7 MRPS9 MSH6 MSMO1 MSN MT-CO2 MTA2 MTCH2 MTDH MTHFD1 MVD MVK MVP MYCBP2 MYH10 MYH14 MYH9 MYL6 MYO18A MYO1B MYO1C MYO5B MYO6 NADSYN1 NAMPT NANS NAP1L4 NAPA NARS1 NCAPD2 NCCRP1 NCKAP1 NCOA3 NDRG2 NDUFA5 NDUFS3 NDUFV2 NEDD4L NEDD8 NEU2 NIBAN2 NMNAT1 NONO NOP2 NPC2 NPLOC4 NPM1 NQO1 NRDC NSDHL NSF NSFL1C NSUN2 NT5DC1 NUCLEOLIN NUDC NUDT1 NUDT21 NUDT5 NUFIP2 NUP155 NUP188 NUP205 NUP214 NUP62 NUP88 NUP93 OCLN OGA OGT OLA1 OTUB1 OTUD5 OXCT1 P4HB PA2G4 PABPC4 PABPN1 PADI2 PAFAH1B1 PAICS PAPSS1 PARK7 PARP1 PC PCBD1 PCBP1 PCBP2 PCCA PCK2 PCM1 PCMT1 PCNA PCYT2 PDCD6 PDCD6IP PDE12 PDHA1 PDHB PDIA3 PDIA6 PDLIM5 PDXDC1 PDXK PECR PEG10 PELO PFKL PFKP PFN1 PGAM1 PGAM5 PGD PGK1 PGLS PGM1 PGM2 PGRMC1 PGRMC2 PHB1 PHB2 PHF5A PHGDH PI3 PI4KA PIGU PIK3C2B PIP4K2B PIP5K1A PJA2 PKM PKP1 PKP3 PKP4 PLA2G4B PLA2G4E PLAA PLD3 PLEC PLIN2 PMVK PNP PNPLA2 POF1B POLD3 POLDIP3 POLI POLR1A POLR1C POLR2A POLR2B POLR2H POR PPA1 PPAT PPDPF PPIA PPL PPM1G PPP1CA PPP1CB PPP1CC PPP2R1A PPP4C PRDX1 PRDX2 PRDX4 PRDX5 PRDX6 PREP PREX1 PRH1 PRKAR1A PRKDC PRKRA PRMT1 PRMT5 PRPF19 PRPF6 PRPF8 PRRC2A PRRC2B PRRC2C PRSS8 PRXL2A PSAP PSMA1 PSMA2 PSMA3 PSMA4 PSMA5 PSMA6 PSMA7 PSMB1 PSMB2 PSMB3 PSMB4 PSMB5 PSMB6 PSMB7 PSMC1 PSMC2 PSMC3 PSMC4 PSMC5 PSMC6 PSMD1 PSMD13 PSMD2 PSMD3 PSMD4 PSMD5 PSMD9 PSMG1 PSPC1 PTBP1 PTCD3 PTGES3 PTMA PTPRF PUM1 PYGB PYM1 QPCT QPCTL RAB11FIP1 RAB14 RAB18 RAB1A RAB1B RAB3D RAB5A RAB6A RAB7A RABEP1 RABEP2 RABGAP1 RABGEF1 RACGAP1 RACK1 RAD18 RAD21 RAD23A RAD23B RAD50 RALY RAMAC RAN RANBP2 RARS1 RBBP4 RBBP7 RBCK1 RBM14 RBM15 RBM3 RBM34 RBM39 RCC1 RCN2 RCOR1 RDH11 RECQL RELA REPIN1 RHOT2 RIOK3 RNASE7 RNF20 RNF213 RNF25 RNF31 RNF40 RNH1 RNPEP RP9 RPA1 RPL10 RPL10A RPL11 RPL12 RPL13 RPL13A RPL14 RPL15 RPL17 RPL18 RPL18A RPL19 RPL21 RPL22 RPL23 RPL23A RPL24 RPL27 RPL27A RPL28 RPL29 RPL3 RPL31 RPL32 RPL34 RPL35 RPL35A RPL36 RPL36AL RPL4 RPL5 RPL6 RPL7 RPL7A RPL8 RPL9 RPLP2 RPN1 RPN2 RPRD2 RPS10 RPS11 RPS13 RPS14 RPS15 RPS15A RPS16 RPS18 RPS19 RPS2 RPS20 RPS21 RPS23 RPS24 RPS27 RPS27A RPS3 RPS3A RPS5 RPS6 RPS7 RPS8 RPS9 RPSA RRBP1 RRM1 RSL1D1 RTCB RTF2 RTN4 RUVBL1 RUVBL2 S100A10 S100A11 S100A14 S100A16 S100A2 S100A6 S100A7 S100A8 S100A9 SACK1H SAE1 SAFB2 SAMD1 SAMM50 SARAF SARNP SBDS SBSN SCARB2 SDC4 SDCBP SDHA SEC13 SEC16A SEC23A SEC23B SEC24B SEC24C SEC31A SEL1L SERPINB12 SERPINB2 SERPINB3 SERPINB4 SERPINB5 SERPINB6 SERPINB7 SERPINH1 SET SETDB1 SETX SF3B1 SF3B2 SF3B3 SFN SFPQ SGTA SH3BGRL3 SHARPIN SHMT2 SKP1 SLC12A2 SLC12A7 SLC1A5 SLC25A1 SLC25A11 SLC25A3 SLC25A5 SLC27A3 SLC39A6 SLC3A2 SLC4A2 SLC6A14 SLC7A5 SMARCA2 SMARCA4 SMARCA5 SMARCB1 SMARCC1 SMARCC2 SMARCD1 SMARCD2 SMARCE1 SMC1A SMC4 SMCHD1 SMG8 SMN1 SMPD3 SND1 SNRNP200 SNRNP70 SNRPA SNRPC SNRPD1 SNRPD2 SNRPD3 SNRPF SNW1 SNX27 SON SORD SP3 SPAG9 SPINK5 SPINT2 SPRR1A SPRR2D SPRR2E SPRR2F SPRR2G SPRR4 SPTAN1 SPTBN1 SPTBN2 SPTLC1 SQOR SQSTM1 SRCIN1 SRM SRP14 SRP72 SRPRB SRRM2 SRRT SRSF1 SRSF3 SRSF9 SS18 SSRP1 STARD10 STARD3 STAT1 STAT3 STAU1 STAU2 STIP1 STMN1 STMN3 STOM STOML2 STT3A STT3B STXBP3 SUB1 SUCLA2 SUCLG1 SUCLG2 SULT2B1 SUMO1 SUMO2 SUPT16H SYNCRIP SYNE1 TAF15 TAGLN2 TALDO1 TARDBP TARS1 TARS2 TAX1BP1 TBC1D15 TBK1 TC2N TCAF1 TCEAL4 TCOF1 TCP1 TDP2 TECR TES TF TFG TFRC TGM1 TGM3 TIAL1 TJP1 TJP2 TKT TLE3 TM7SF2 TM9SF2 TMED7 TMED9 TMEM33 TMEM43 TMOD3 TMPO TMT1A TNPO1 TNRC6A TNRC6B TNRC6C TNS4 TOLLIP TOM1 TOM1L1 TOM1L2 TOMM70 TP53 TPD52L2 TPI1 TPM3 TPP2 TPR TPT1 TRA2A TRA2B TRAF2 TRAFD1 TRIM21 TRIM25 TRIM26 TRIM28 TRIM29 TRIM32 TRIP12 TRPC4AP TRPM4 TRPS1 TSC2 TSG101 TSLIG3A TSPO TST TTC39A TTLL12 TTN TUBA1B TUBA4A TUBB TUBB3 TUBB4A TUBB4B TUBB6 TUBGCP5 TUFM TXLNA TXN TXNDC17 TXNDC5 TXNL1 TYMP U2AF1 U2AF2 U2SURP UBA1 UBA6 UBAC2 UBAP2L UBE2A UBE2C UBE2D3 UBE2E1 UBE2E2 UBE2E3 UBE2G1 UBE2G2 UBE2J1 UBE2K UBE2L3 UBE2M UBE2O UBE2R2 UBE2S UBE2T UBE2Z UBE3A UBL4A UBQLN2 UBQLN4 UBR2 UBR4 UBR5 UBXN1 UBXN4 UBXN7 UCHL3 UCHL5 UFD1 UGDH UPF1 UQCRC1 UQCRC2 UQCRH USO1 USP11 USP13 USP14 USP15 USP19 USP24 USP37 USP5 USP54 USP7 USP9X VAPA VAPB VARS1 VASP VAV2 VCL VCP VDAC1 VDAC2 VDAC3 VPS13C VPS26A VPS29 VPS35 VPS45 VPS4B WDR1 WFDC12 WRNIP1 XRCC5 XRCC6 XRN2 XXYLT1 YARS1 YBX1 YBX2 YBX3 YLPM1 YTHDC1 YTHDF2 YWHAB YWHAE YWHAG YWHAH YWHAQ YWHAZ ZC3H11A ZC3H14 ZC3HAV1 ZCCHC17 ZCCHC8 ZFR ZFYVE16 ZFYVE19 ZMYND8 ZNF185 ZNF24 ZNF326 ZNRD2 ZYX
Column: NIHMS68461-supplement-Supplementary_Table_2.xlsx-HA-Ub_IP-MS_Replicate_1-Unnamed_2; NIHMS68461-supplement-Supplementary_Table_2.xlsx-HA-Ub_IP-MS_Replicate_2-Unnamed_2
Caption: DiGly IP-MS, to identify and quantify changes in the ubiquitylome (Supplementary Fig. 7m and **Supplementary Table 2**)

Genes (1590): AARS1 ABCA3 ABCB6 ABCC1 ABCC10 ABCC2 ABCC3 ABCC5 ABCD3 ABCF2 ABCG1 ABHD17A ABHD17B ABHD17C ACACA ACBD3 ACBD5 ACKR3 ACLY ACSL1 ACSL3 ACSS2 ACTB ACTL6A ACTR2 ACTR3 ACVR1B ADAM10 ADAM15 ADAM17 ADAM9 ADAR ADCY6 ADGRG1 ADIPOR1 ADIRF ADNP ADRM1 ADSS2 AFF4 AHCTF1 AHCY AHCYL1 AHNAK AIFM1 AIMP2 AKAP10 AKAP8 ALCAM ALDH9A1 ALDOA AMBRA1 AMOTL1 ANK3 ANKFY1 ANKRD13A ANKRD46 ANLN ANO1 ANO6 ANP32B ANP32E ANTXR2 ANXA2 ANXA3 ANXA5 ANXA6 ANXA7 AP1B1 AP1G1 AP1G2 AP1M1 AP1M2 AP1S1 AP2A1 AP2A2 AP2B1 AP2M1 AP2S1 AP3B1 APEX1 APEX2 API5 APLP2 APOL2 APP ARCN1 ARF3 ARF4 ARF6 ARFGAP1 ARFGEF1 ARFGEF3 ARFIP2 ARHGAP1 ARHGDIA ARHGEF12 ARHGEF5 ARIH1 ARIH2 ARL15 ARL2 ARL6IP1 ARL8A ARL8B ARPC1A ARPC3 ARRDC1 ARVCF ASNS ASXL1 ASXL2 ATF2 ATF7IP ATL3 ATP11A ATP13A3 ATP1A1 ATP1B1 ATP1B3 ATP2A3 ATP2B1 ATP2B4 ATP2C1 ATP2C2 ATP5F1B ATP6V0A1 ATP6V0A2 ATP6V0A4 ATP6V0D1 ATP6V1A ATP6V1E1 ATP7A ATP8B1 ATP9A ATR ATXN10 ATXN3 AUP1 AURKA BABAM2 BAG1 BAG5 BAG6 BAIAP2 BAIAP2L1 BASP1 BAX BCAM BCAP31 BCAS1 BCL2L1 BCL7A BCLAF1 BCORL1 BDH2 BDKRB2 BET1L BIRC2 BIRC6 BKGD BLVRA BORCS5 BPGM BPTF BRAP BRAT1 BRD4 BSG BTBD1 BUB1B BUB3 BUD23 BUD31 BZW1 C18orf32 C3orf38 C5orf15 CACFD1 CACYBP CADM1 CALCOCO2 CALM1 CALML5 CAMK2D CAND1 CANX CAPN1 CAPRIN1 CAPZA1 CAPZB CARHSP1 CASK CBX1 CBX3 CBX5 CCAR1 CCAR2 CCDC50 CCDC6 CCND1 CCNK CCT3 CCT5 CCT6A CCT7 CCT8 CCZ1 CD151 CD276 CD320 CD46 CD47 CD81 CD96 CD99 CDC37 CDC42 CDC50A CDC73 CDH1 CDH3 CDK1 CDK2 CDK5RAP3 CELF2 CENPF CENPL CETN1 CFL1 CHCHD3 CHD4 CHEK1 CHERP CHIC2 CHMP1A CHMP1B CHMP2A CHMP2B CHP1 CLCC1 CLCN5 CLCN6 CLDN12 CLDN3 CLDN4 CLDN7 CLIC1 CLINT1 CLN3 CLP1 CLPTM1 CLTA CLTB CLTC CMBL CMIP CMPK1 CNBP CNN3 CNNM4 CNOT12 CNOT8 CNP CNTNAP2 COLEC12 COMT COPA COPB1 COPB2 COPG1 COPS2 COPS3 COPS5 COPS7B COPZ1 COXFA4 CPNE1 CPNE3 CPSF2 CPSF6 CPT1A CRABP2 CRACR2A CRAT CREB3L4 CRIP2 CSDE1 CSE1L CSNK1A1 CSNK1E CSNK1G3 CSNK2A3 CTNNA1 CTNNB1 CTNNBIP1 CTNND1 CUEDC1 CUEDC2 CUL1 CUL3 CUL5 CX3CL1 CXADR CXCR4 CYB561 CYB5R3 CYCS CYP51A1 CYRIB DAAM1 DAD1 DAG1 DAGLB DAXX DAZAP1 DAZAP2 DBI DCAF4 DCAF6 DCAF7 DCAKD DCPS DCTN4 DCUN1D1 DCXR DDB1 DDI2 DDIT4 DDR1 DDRGK1 DDX1 DDX39B DDX46 DESI1 DHCR24 DHFR DHPS DHRS3 DHRS4 DHRSX DHX15 DHX32 DHX9 DIAPH1 DIP2B DLG1 DNAJA1 DNAJB1 DNAJB2 DNAJB6 DNAJC13 DNAJC5 DNAJC7 DNMT1 DOP1B DPM1 DPY30 DPYSL5 DSC2 DSG2 DSP DSTN DUSP14 DUT DVL2 DYNC1H1 DYNC1I2 DYNLL1 DYNLL2 DYNLRB1 EAPP EDC4 EEA1 EEF1D EEF2 EFHD1 EFR3A EGFR EGLN3 EHD1 EHD4 EHMT1 EID1 EIF1 EIF1AX EIF2S3 EIF3A EIF3B EIF3D EIF3E EIF3G EIF3H EIF3I EIF4A1 EIF4G1 ELAPOR1 ELAVL1 ELMO1 ELP2 EMB ENAH ENO1 ENPP1 EPAS1 EPB41L4B EPCAM EPHA1 EPHA2 EPHB3 EPHB4 EPHX1 EPM2AIP1 EPN1 EPN2 EPN3 EPRS1 EPS15 EPS15L1 ERBB2 ERBB3 ERBB4 ERGIC1 ERH ESAM ESRP1 ESYT1 EWSR1 EXOC4 EZR F11R FADS2 FAF1 FAF2 FAM111A FAM174B FAM234A FAM91A1 FANCD2 FANCI FARSA FASN FAT1 FAU FBXL20 FBXO28 FBXW5 FDPS FGFR4 FIP1L1 FIS1 FKBP3 FKBP4 FLNA FLVCR1 FN3KRP FUNDC2 FUS FZD1 G2E3 G3BP2 GABPA GAK GAPDH GBP2 GCN1 GDAP2 GDI2 GDPD1 GFPT1 GFUS GGA1 GGA3 GGCT GID8 GINM1 GIPC1 GK5 GLUL GMPPA GMPS GNA11 GNA12 GNA13 GNAQ GNAS GNB1 GNB2 GNG12 GNG5 GOLGA3 GOLGA7 GOLGB1 GOSR1 GPAA1 GPI GPNMB GPR107 GPR157 GPR39 GPRC5A GPRC5C GPS1 GRB2 GRK6 GRM1 GRSF1 GRWD1 GSK3A GSN GSS GTF2B GTF2I GTF3C4 H1-3 H1-5 H2AC4 H2AJ H2AX H2AZ2 H2BC11 H2BC18 H3-3A H4C1 HACL2 HAT1 HAX1 HCFC1 HDAC11 HDAC2 HDGF HEBP2 HECTD1 HERC2 HGS HID1 HIF1A HIVEP1 HK1 HK2 HLA-C HLTF HM13 HMGB1 HMGB3 HMGCR HMGN1 HMGN2 HNRNPA1 HNRNPA2B1 HNRNPAB HNRNPC HNRNPD HNRNPDL HNRNPH2 HNRNPK HNRNPL HNRNPM HNRNPU HNRNPUL1 HNRNPUL2 HPCA HSD17B7 HSDL1 HSP90AA1 HSP90AB1 HSPA1A HSPA4 HSPA8 HSPB1 HSPBP1 HSPD1 HSPE1 HSPH1 HTATIP2 HUWE1 ICMT IDH1 IDH2 IER3IP1 IFNGR1 IGSF3 IGSF9 IL13RA1 IL17RA ILDR1 ILF2 ILF3 ILRUN IMPACT IMPDH1 IMPDH2 INF2 ING5 INSR INTS10 INTS7 INTS9 IQGAP1 IRF2BP2 IST1 ITCH ITGA3 ITGA6 ITGB1 ITM2B ITM2C ITPA JAK1 JMJD6 JOSD1 JUP KARS1 KCNK1 KCTD10 KDELR2 KDELR3 KDF1 KDM1A KDM2A KDM3A KDM5B KEAP1 KHDRBS1 KHNYN KHSRP KIAA0319L KIAA0586 KIAA1958 KIF1A KIF20A KIF23 KIF4B KIF5B KIFC1 KLHL22 KLRG2 KPNA1 KPNA2 KPNB1 KRT18 KRT19 KRT7 KRT8 KTN1 LAMTOR1 LAP3 LAPTM4A LAPTM4B LARP4 LARS1 LASP1 LBR LDHA LDHB LDLR LEO1 LGALS3 LGALS8 LLGL2 LMBRD1 LMBRD2 LMNA LMNB1 LMNB2 LPCAT1 LRBA LRP6 LRP8 LRRC41 LRRC58 LRRC59 LRRC8D LRRC8E LRRFIP1 LSM7 LSR LSS LTA4H LTBR LYPLA1 LYPLA2 MACROH2A1 MACROH2A2 MAD2L1 MAGED1 MAGED2 MAGOHB MANEAL MAPRE1 MARCKS MARCKSL1 MARVELD2 MASTL MAT2A MATR3 MBOAT7 MCL1 MCM2 MCM3 MCM4 MCM5 MCM6 MCM7 MCRS1 MDH1 MDH2 MED1 MED17 MFAP3L MFSD1 MGRN1 MIA2 MIB1 MIEN1 MINDY1 MINDY2 MIOS MIS18A MORC3 MORF4L1 MPRIP MPZL1 MREG MSH2 MSMO1 MTA2 MTCH1 MTHFD1 MTURN MTX1 MUC1 MVB12A MVB12B MVD MYH9 MYL12B MYL6 MYO1B MYO1C MYO6 MYOF NAA15 NAA25 NAA50 NACA NAE1 NAMPT NAP1L1 NAPA NASP NBEAL2 NBR1 NCALD NCAPH NCKAP1 NCOA3 NCS1 NDFIP1 NDFIP2 NDRG1 NDUFA8 NDUFC2 NECTIN1 NECTIN2 NECTIN4 NEDD4 NEDD4L NEDD8 NEURL4 NF2 NGLY1 NHERF1 NIPAL2 NISCH NLRX1 NMD3 NME2 NME3 NMNAT1 NMRAL1 NOL11 NONO NOTCH1 NOTCH2 NOTCH3 NPDC1 NPLOC4 NPM1 NPY1R NQO1 NR2F1 NRCAM NRSN2 NSDHL NSFL1C NSUN2 NUCKS1 NUCLEOLIN NUDCD3 NUDT21 NUDT22 NUDT5 NUMA1 NUMB NUP107 NUP133 NUP155 NUP188 NUP205 NUP93 NUP98 NUTF2 OCLN OCRL ODF2 OGA OGT OLA1 ORMDL3 OSBP OSTM1 OTUB1 OTUD5 P2RY2 P4HB PABPC1 PABPC4 PACSIN3 PADI2 PAPSS1 PARN PARP1 PBK PCBP1 PCBP2 PCDH1 PCLAF PCM1 PCNA PCNX3 PDCD6 PDCD6IP PDIA3 PDIA4 PDXDC1 PEBP1 PEG10 PEG3 PEX1 PEX19 PFDN2 PFDN4 PFKFB3 PFKP PFN1 PFN2 PGAM4 PGD PGK1 PGRMC1 PHF2 PHGDH PI4K2A PI4K2B PI4KA PIBF1 PICALM PIEZO1 PIGO PIGU PIK3C2A PIK3C2B PIP4P1 PIP5K1A PITPNB PKM PKP2 PLAA PLAAT3 PLCB3 PLCB4 PLCXD1 PLD3 PLEC PLEKHB2 PLEKHH3 PLIN2 PLIN3 PLXNB2 PLXND1 PML PMM1 PMS2 PMVK PNP PNPLA2 PODXL POF1B POLA2 POLD2 POLD4 POLE POLI POLR1B POLR2A POLR2G POLR3B POTEE PPIA PPID PPIL4 PPL PPM1B PPM1G PPP1CA PPP1R9B PPP2CA PPP2CB PPP2R1A PPP2R2A PPP3R1 PPP4R1 PPP6R3 PRDX1 PRDX2 PRDX6 PREB PRKAG1 PRKAR1A PRKAR1B PRKAR2B PRKDC PRLR PRMT1 PRMT5 PRPF40A PRPF6 PRPF8 PRR11 PRRT3 PRXL2B PSAT1 PSMA1 PSMA2 PSMA3 PSMA4 PSMA5 PSMA6 PSMB1 PSMB2 PSMB3 PSMB4 PSMB5 PSMB7 PSMC1 PSMC2 PSMC3 PSMC5 PSMC6 PSMD1 PSMD10 PSMD13 PSMD2 PSMD3 PSMD4 PSMD5 PSMD7 PSMD8 PSME1 PSME2 PSMG1 PSMG2 PTBP1 PTBP3 PTGES2 PTGES3 PTK7 PTMA PTOV1 PTP4A1 PTPN23 PTPRA PTPRF PTPRK PTPRN2 PTPRS PTTG1IP PUF60 PWP1 QPRT RAB10 RAB11A RAB11B RAB11FIP1 RAB11FIP5 RAB12 RAB13 RAB14 RAB18 RAB1A RAB22A RAB25 RAB27B RAB2A RAB35 RAB3GAP2 RAB5C RAB6A RAB7A RABAC1 RABEP1 RABEP2 RABGEF1 RABGGTB RAC1 RACGAP1 RACK1 RAD18 RAD21 RAD23A RAD23B RAD50 RAE1 RALA RALBP1 RAN RANBP2 RAVER1 RBBP5 RBBP7 RBCK1 RBM12 RBM39 RBM4 RBMS1 RBMX RBMXL1 RBX1 RCC2 RCHY1 RCN2 RCOR1 RDH11 RECQL REEP3 REEP5 RELL1 REPIN1 RER1 RET RFFL RHBDF1 RHOA RHOB RHOD RHOT1 RINT1 RIOK3 RMDN3 RNF114 RNF13 RNF149 RNF152 RNF167 RNF185 RNF220 RNF223 RNF24 RNF25 RNF31 RO60 RPA1 RPF1 RPL10 RPL10A RPL11 RPL12 RPL13A RPL15 RPL17 RPL18 RPL18A RPL19 RPL22 RPL23 RPL24 RPL27 RPL27A RPL3 RPL30 RPL31 RPL4 RPL6 RPL7 RPL7A RPL9 RPLP0 RPLP2 RPN1 RPS10 RPS12 RPS13 RPS14 RPS15A RPS17 RPS19 RPS2 RPS20 RPS21 RPS25 RPS27A RPS3 RPS3A RPS4X RPS8 RPSA RRM1 RRM2 RTCB RTF2 RTL8A RTN3 RTN4 RTRAF RUNDC1 S100A10 S100A11 S100A13 S100A14 S100A16 S100A6 S1PR3 SAE1 SAP18 SAR1A SARNP SBDS SCAF1 SCAF4 SCAMP1 SCAMP3 SCAMP4 SCCPDH SCD SCFD1 SCP2 SCYL3 SDC1 SDC2 SDC4 SDSL SEC22B SEC23IP SEC24C SEC31A SEC61A1 SEH1L SEMA4B SEMA4C SEMA5A SEPHS1 SERBP1 SERINC1 SERINC3 SET SF1 SF3A1 SF3A2 SF3B1 SF3B2 SF3B3 SF3B5 SF3B6 SFPQ SFT2D3 SGPL1 SGSM3 SGTA SH3GL1 SHARPIN SIDT2 SIN3A SIVA1 SKIC8 SKP1 SLC12A2 SLC12A4 SLC12A7 SLC12A9 SLC15A4 SLC16A2 SLC16A3 SLC16A9 SLC17A5 SLC18B1 SLC19A1 SLC1A4 SLC1A5 SLC20A1 SLC20A2 SLC26A11 SLC27A2 SLC27A3 SLC29A1 SLC29A2 SLC2A1 SLC2A10 SLC2A8 SLC35A1 SLC35A2 SLC35B2 SLC35E2B SLC38A2 SLC39A3 SLC39A6 SLC3A2 SLC43A1 SLC44A1 SLC46A1 SLC4A2 SLC52A2 SLC5A6 SLC6A11 SLC6A6 SLC6A8 SLC7A1 SLC7A2 SLC7A5 SLC9A1 SLC9A7 SLC9A8 SLCO4A1 SLFN5 SMARCA4 SMARCA5 SMARCC1 SMARCC2 SMARCD1 SMARCD2 SMARCE1 SMC1A SMC3 SMC4 SMCHD1 SMG8 SMIM14 SMIM22 SMN1 SMPD4 SMS SNAP23 SNAP29 SND1 SNF8 SNN SNRNP200 SNRNP70 SNRPA SNRPA1 SNRPB SNRPE SNTB2 SNU13 SNW1 SNX1 SNX17 SNX27 SNX3 SNX5 SNX8 SPAG9 SPINT2 SPOP SPRTN SQLE SQSTM1 SRCIN1 SREBF1 SRI SRP14 SRP54 SRP9 SRPRB SRRM2 SRSF1 SRSF11 SRSF3 SRSF6 SRSF7 SRSF9 SSB SSH3 SSRP1 ST13 ST14 STAG2 STAM STAM2 STARD3 STARD3NL STAT3 STAU1 STEAP3 STIMATE STIP1 STK11IP STK25 STMN2 STRN3 STT3B STX12 STX16 STX3 STX4 STX7 STX8 STXBP3 SUB1 SUGT1 SUMO2 SUMO3 SUN1 SUPT16H SUPT5H SVIP SYAP1 SYNCRIP SYNE2 SYT7 TAB1 TACC3 TAF5L TAGLN2 TALDO1 TANK TAP2 TARDBP TAX1BP1 TBC1D15 TBCA TBCB TBL1XR1 TC2N TCAF1 TCEA1 TCEAL4 TCIRG1 TCP1 TDP2 TES TFAP2C TFF3 TFIP11 TFRC TGFBR1 THOC3 THRAP3 THTPA TJP2 TKT TLE3 TM7SF3 TM9SF3 TM9SF4 TMBIM6 TMEM106C TMEM127 TMEM132A TMEM134 TMEM161A TMEM165 TMEM178B TMEM184A TMEM184B TMEM184C TMEM192 TMEM209 TMEM230 TMEM248 TMEM45B TMEM51 TMEM59 TMEM63A TMEM63C TMEM79 TMEM87A TMEM87B TMEM9 TMEM9B TMPO TMSB10 TMSB4X TMT1A TMUB1 TMUB2 TMX2 TNFAIP1 TNPO1 TNPO2 TOLLIP TOM1 TOM1L1 TOM1L2 TOMM20 TOMM34 TOMM7 TOMM70 TOP1 TOP2A TOP2B TP53I11 TPD52 TPI1 TPM1 TPM3 TPM4 TPT1 TRA2A TRA2B TRAF2 TRAFD1 TRAPPC1 TRAPPC11 TRAPPC3 TRIM24 TRIM25 TRIM28 TRIM3 TRIM44 TRIP11 TRIP12 TRIR TRMT112 TRPC4AP TRPM4 TRPS1 TSC22D1 TSG101 TSN TSNAX TSPAN10 TSPAN14 TSR2 TSR3 TTLL12 TUBA1B TUBB TUBG2 TXNDC17 TXNIP TXNL1 U2AF2 UBA1 UBA3 UBA6 UBAP1 UBAP2L UBC UBE2C UBE2E1 UBE2H UBE2I UBE2L3 UBE2M UBE2N UBE2O UBE2S UBE2T UBE2V1 UBE2V2 UBE2Z UBE3A UBFD1 UBQLN1 UBQLN2 UBR1 UBR5 UBTD2 UBXN1 UBXN4 UBXN7 UCHL5 UCK2 UEVLD UFD1 UFSP2 UIMC1 UNC45A UPF1 USO1 USP11 USP13 USP14 USP16 USP20 USP22 USP24 USP25 USP28 USP3 USP32 USP33 USP34 USP36 USP5 USP7 USP9X VAMP2 VAMP4 VAMP7 VAMP8 VANGL1 VAPA VAPB VARS1 VASN VAV2 VCL VCP VDAC1 VDAC2 VDAC3 VMP1 VPS13C VPS16 VPS26A VPS36 VPS39 VPS45 VPS4B VPS52 VSIG2 VTI1B WASF2 WBP1L WBP2 WDFY1 WDHD1 WDR45B WDR82 WIPI2 WIZ WRNIP1 WTAP WWP1 WWP2 XIAP XPC XPO1 XRCC5 XRCC6 XRN2 YARS1 YBX1 YBX3 YES1 YIPF1 YIPF3 YIPF4 YKT6 YTHDF3 YWHAB YWHAE YWHAG YWHAQ YWHAZ ZBED1 ZBTB7B ZC3H11A ZC3H14 ZC3HAV1 ZCCHC8 ZDHHC20 ZDHHC3 ZDHHC8 ZFYVE16 ZFYVE19 ZFYVE28 ZMIZ1 ZMPSTE24 ZMYM2 ZNF207 ZNF451 ZNF687 ZNRD2 ZPR1 ZSCAN18 ZUP1 ZZEF1
Column: NIHMS68461-supplement-Supplementary_Table_2.xlsx-diGly_MS-Unnamed_1
Caption: DiGly IP-MS, to identify and quantify changes in the ubiquitylome (Supplementary Fig. 7m and **Supplementary Table 2**)

Genes (5): CA9 DDIT4 PDK1 SLC2A1 VEGFA
Column: NIHMS68461-supplement-Supplementary_Table_8.xlsx-SFig_4f-Fold_Change_in_Expression_Relative_to_BT474_0hrs_0_1_O2__x000D__Expression_RPL13A
Caption: denoted in the figure legends. Raw data from independent replicate experiments are found in **Supplementary Table 8**

Paper: PMC4936519 (part 3 of 3)
